Paper: PMC11672625
Source: Rummagene, which extracts columns of genes from supplementary tables. Genes are given as human symbols even where the study used another organism, and not in the table's order.

Column: animals-14-03661.nxml-Table_1-Target
Genes (9): LITAF, IFNG, IL10, IL12A, IL6, IFNB1, IL1B, IL21, IL4
